Source: Rummagene, which extracts columns of genes from supplementary tables. Genes are given as human symbols even where the study used another organism, and not in the table's order.

Genes (43): APOE, AWAT2, CCL5, CD14, CD1C, CD36, CD37, CD4, CD68, CD79A, CD8A, CD8B, CEBPB, CFD, COL1A1, COL3A1, COL6A1, COL6A3, FABP4, FLT3, GNG11, GNLY, GPX3, HLA-DPA1, HLA-DPB1, HLA-DQA1, HLA-DQB1, HLA-DRA, IFI27, IL32, IL7R, JCHAIN, LGALS1, LYVE1, MGP, NKG7, RBP7, S100A12, S100A8, S100A9, SELENOW, SPARCL1, THBD
Column: mmc4.xlsx-Adipose-Unnamed_1
Caption: studies to assure authenticity or annotated using the marker genes from the original studies (**Table S3**)  Table S3. Marker genes from the original papers, related to reference construction (STAR Methods)

Genes (19): ABCC9, AIF1, APOD, CA4, CD2, CD4, CD79A, CD8A, CD8B, GGT5, HBB, MLANA, MMRN1, MYH11, PECAM1, PLP1, RHO, SEMA3G, VWF
Column: mmc4.xlsx-Choroid-Unnamed_1

Genes (17): CD3D, CD4, CD8A, CD8B, CHGA, CYP2F1, FOXI1, FOXJ1, HLA-C, HLA-DRA, KIT, KRT15, KRT5, MUC5AC, NUCLEOLIN, SCGB1A1, TP63
Column: mmc4.xlsx-Lung-Unnamed_1

Paper: PMC10545911
